Paper: PMC8110964
Source: Rummagene, which extracts columns of genes from supplementary tables. Genes are given as human symbols even where the study used another organism, and not in the table's order.

Column: 42003_2021_2078_MOESM4_ESM.xlsx-fig_5f-Unnamed_0
Caption: The NCBI repository number of the microarray data in Fig. 5e is GEO ID: gse**1**  Supplementary Data 1
Genes (5): IGF1R, IGF2, IGFBP3, MITF, RAB25
